Source: Rummagene, which extracts columns of genes from supplementary tables. Genes are given as human symbols even where the study used another organism, and not in the table's order.

Genes (5): IL5, CD4, IL13, IL17A, PTPRC
Column: 12931_2023_2357_MOESM1_ESM.docx-4-Unnamed_0
Caption: accordingly, and each immune cell was gated according to the supplementary method (Additional file **1**)  Additional file 1. Methods and materials. Fig. S1. Gating strategy for human macrophage and monocyte. Fig. S2. Gating strategy for murine T cells and ILC. Fig. S3. Gating strategy for murine macrophages. Fig. S4. PAS staining analysis of lungs in a murine fibrosis model. Fig. S5. Modulating effect of MSCs on ILCs and T cells ratio in a BLM-induced lung fibrosis model. Fig. S6. Changes in macrophage subtype activation by MSCs in a murine fibrosis model on day 21. Fig. S7. Effect of MSCs on the activation of subtypes of DCs in a murine fibrosis model. Fig. S8. Regulatory effect of MSC on activation of control-derived Ly6c+ or Ly6c- macrophages ex vivo. Table S1. Flow cytometry antibody list. Table S2. Primer sequences used in qPCR amplification

Paper: PMC9985859
